Paper: PMC6430832 (part 1 of 4)
Gene lists read by software from the paper's tables and supplementary files (Rummagene). Names were converted to human gene symbols, whatever the organism studied; row order is not kept.

Column: 41467_2019_9307_MOESM7_ESM.xlsx-Data_4-Unnamed_6
Caption: Next, we characterized E-comp and S-comp at the epigenetic level using methylome data (HumanMethylation**4**)  Supplementary Data 4
Genes (2253): AACS ABAT ABCA1 ABCA13 ABCC8 ABHD1 ABHD6 ABHD8 ABI1 ABI3 ABL1 ABLIM2 ABO ABR ABTB2 ABTB3 ACACA ACOT7 ACOXL ACSL1 ACSL3 ACSL5 ACSM5 ACTL8 ACTN1 ACTN4 ACTR2 ACTRT1 ACVR1 ADAM19 ADAM32 ADAM9 ADAMTS12 ADAMTS14 ADAMTS16 ADAMTS17 ADAMTS18 ADAMTS2 ADAMTS6 ADAMTSL1 ADARB2 ADCY7 ADCY8 ADCY9 ADGRA1 ADGRA2 ADGRA3 ADGRB1 ADGRB3 ADGRG1 ADGRG5 ADGRV1 ADH7 ADHFE1 ADM2 ADORA3 ADPGK ADTRP AFAP1 AFAP1L2 AFDN AFF3 AGAP1 AGBL4 AGK AGO2 AGTR2 AGXT2 AHRR AIM2 AJAP1 AK3 AK5 AKAP10 AKAP13 AKAP4 AKAP7 AKNAD1 ALDOA ALK ALKAL1 ALLC ALOX12B ALOX5 ALOXE3 ALPL ALX4 AMER3 AMH AMIGO3 AMOTL1 AMPD3 ANAPC11 ANGPT1 ANK1 ANK2 ANK3 ANKFN1 ANKH ANKRD11 ANKRD33B ANKRD44 ANKRD55 ANKS1B ANO1 ANO2 ANO4 ANP32E ANPEP ANXA11 ANXA13 ANXA2 ANXA4 ANXA9 AOPEP AOX1 AP1G1 AP1M2 AP3B2 APBA2 APBB1IP APBB2 APCS APEH APLNR APLP2 APOLD1 AQP1 AQP4 AQP5 AQP9 ARAP3 ARF1 ARHGAP31 ARHGAP44 ARHGEF10L ARHGEF12 ARHGEF18 ARHGEF25 ARHGEF28 ARHGEF3 ARHGEF6 ARID1B ARID3A ARID5B ARIH2 ARL13A ARL14 ARL16 ARL3 ARL4C ARL6IP5 ARMC2 ARMH4 ARNT2 ARRB1 ARSB ASAP1 ASAP2 ASB1 ASB2 ASCL1 ASCL2 ASIC2 ASPG ASPH ASPNAT ASPSCR1 ASTN1 ASTN2 ATF6 ATG16L2 ATG7 ATOH8 ATP10B ATP11A ATP11B ATP13A4 ATP1A1 ATP2B2 ATP2C2 ATP5MC2 ATP5PD ATP6V0A2 ATP8A2 ATP8B4 ATP9A ATPAF2 ATXN1 ATXN7L1 AXL B3GNT7 B4GALNT3 B4GALT5 BABAM2 BACH2 BAG3 BAHCC1 BAIAP2 BARHL1 BARX2 BBC3 BBOX1 BCAR3 BCAS3 BCAT1 BCL2L11 BCL6B BCL9L BCO2 BEND6 BHLHE22 BHLHE23 BHLHE40 BICC1 BICD1 BICDL1 BIK BLOC1S1 BLOC1S5 BMAL2 BMERB1 BMP6 BMP7 BMPER BOLL BPGM BPI BPIFB3 BRPF1 BRSK2 BTBD1 BTBD17 BTC BTG2 BUB3 C10orf53 C11orf42 C16orf54 C1QTNF7 C1QTNF8 C1R C1S C1orf21 C1orf94 C20orf141 C22orf15 C2orf42 C3 C3AR1 C4BPA C6orf89 C8A C8B CA1 CA10 CA8 CAB39 CABLES1 CABP5 CACNA1A CACNA1B CACNA1E CACNA1G CACNA1H CACNA1I CACNA2D3 CACNA2D4 CACNB2 CACNB4 CACNG5 CACNG6 CACNG7 CACNG8 CACUL1 CADM1 CADPS CADPS2 CALCB CALCR CALCRL CALD1 CALHM5 CALN1 CALY CAMK1D CAMK2A CAMKK2 CAMTA1 CAPN12 CAPN2 CAPZB CARD10 CARD11 CARTPT CASKIN1 CASP8 CASR CASS4 CAST CBFA2T3 CBX4 CCDC102B CCDC186 CCDC190 CCDC43 CCDC85C CCDC9B CCL28 CCN1 CCN2 CCN4 CCND3 CCNY CCR2 CCR7 CCRL2 CD109 CD151 CD247 CD28 CD37 CD40 CD44 CD59 CD63 CD82 CD84 CDC20 CDC42BPB CDC42EP5 CDC50B CDCA7 CDCP1 CDH12 CDH13 CDH15 CDH18 CDH2 CDH22 CDH23 CDH3 CDK14 CDK5R2 CDK6 CDKN1B CDO1 CDX2 CDX4 CDYL CELF5 CELSR3 CEMIP CENPF CEP55 CFAP20DC CFAP46 CFAP58 CFAP65 CFAP90 CFHR1 CFHR2 CFHR5 CFP CFTR CGN CHAF1B CHAT CHCHD6 CHD5 CHD7 CHIT1 CHL1 CHMP1B CHN2 CHP2 CHRNA6 CHRNB1 CHRNE CHST11 CHST3 CHST7 CHST8 CHSY1 CIB3 CILP2 CIMAP3 CIMIP1 CIT CLASP1 CLDN10 CLDN6 CLIC4 CLIC5 CLNK CLTC CLVS2 CMTM1 CMTM3 CMTM7 CNGA1 CNGA2 CNGA3 CNIH3 CNR1 CNTN1 CNTN4 CNTN6 CNTNAP4 CNTNAP5 COA1 COBL COCH COL12A1 COL14A1 COL17A1 COL18A1 COL1A1 COL22A1 COL23A1 COL24A1 COL25A1 COL27A1 COL4A1 COL4A2 COL4A6 COL5A1 COL5A2 COL6A1 COL6A3 COL6A5 COL9A2 COQ8A CORO1A CORO1C COTL1 COX10 COX7B2 CPAMD8 CPEB3 CPED1 CPLX1 CPLX2 CPLX4 CPNE1 CPNE9 CPQ CPVL CPXM1 CR1L CREB3L1 CREB3L2 CREB5 CREG2 CRHR1 CRIM1 CRISP1 CRTAC1 CSF1 CSF2 CSGALNACT2 CSK CSMD1 CSMD3 CSNK1E CSNK1G1 CSRP3 CST6 CSTPP1 CTBP1 CTBP2 CTCFL CTHRC1 CTNND2 CTPS1 CTTN CTTNBP2 CUBN CUEDC1 CUL5 CUTA CUX1 CXCR1 CXXC5 CYB561D1 CYFIP2 CYGB CYP26B1 CYP26C1 CYP2F1 CYP39A1 CYP4A11 CYP4F2 CYP4Z1 CYP7B1 CYP8B1 CYRIA CYRIB CYTH1 DAB1 DAPK3 DAW1 DBX2 DCAF5 DCBLD1 DCD DCK DCPS DDAH1 DDC DDN DDR2 DEFA4 DEFB115 DENND2B DENND3 DENND5A DEPDC1 DGKB DGKD DHDDS DIAPH2 DIO3 DIP2A DIP2C DIS3L DIS3L2 DIXDC1 DLAT DLC1 DLEC1 DLG2 DLG4 DLG5 DLGAP2 DLX1 DLX2 DMBT1 DMRT1 DMRT2 DMRT3 DMRTA2 DNAAF11 DNAAF5 DNAH11 DNAH9 DNAI7 DNAJB6 DNHD1 DNM2 DNM3 DOCK1 DOCK3 DOCK4 DOCK5 DOCK9 DOK3 DOK6 DOP1B DPP10 DPP4 DPP6 DPYSL4 DRC8 DRC9 DRD4 DRD5 DRGX DSCAM DSCAML1 DST DTNA DTNB DTNBP1 DUOX2 DUSP14 DYNC1H1 DYRK2 E2F7 EBF1 EBF3 ECE1 ECI1 ECM1 ECSCR ECSIT EDA EDARADD EDEM1 EDN3 EEF2K EEIG1 EEPD1 EFCAB11 EFCC1 EFHD2 EFNA5 EFR3A EGFLAM EGR4 EHD4 EHHADH EIF3F EIF3G EIF4G1 ELAVL1 ELAVL3 ELAVL4 ELK3 ELMO1 ELOVL6 ELP4 EMSY EMX2 EN1 EN2 ENAH ENG ENPP6 ENSA ENTPD2 ENTPD4 ENTPD6 ENTREP3 EOMES EP400 EPB41L2 EPB41L3 EPB41L4A EPB42 EPDR1 EPHA6 EPHB1 EPHX1 EPHX3 EPN1 EPN2 EPS8 EPS8L1 EPSTI1 ERC2 ERLIN2 ERMP1 ERN1 ESR1 ESRRA ESRRG ETS1 ETV3L ETV6 EVC2 EVI2A EVX2 EXOC3L2 EXOC4 EXOSC7 EXT1 EXT2 EXTL3 EYA1 EYA4 F13A1 F2RL3 F3 F8 F9 FABP1 FABP9 FAM124B FAM131A FAM133B FAM13C FAM162B FAM168A FAM168B FAM171A1 FAM193A FAM43A FAM50B FAM53B FARP1 FAT1 FATE1 FBL FBN1 FBN2 FBRSL1 FBXL13 FBXL18 FBXL7 FBXO17 FBXO39 FBXW11 FCN3 FCRLA FER1L6 FERD3L FERMT1 FERMT3 FEZ1 FEZF2 FFAR2 FGF13 FGF14 FGF19 FGF3 FGF4 FGGY FHAD1 FHIP2B FHIT FHL2 FHL3 FIBCD1 FIGLA FILIP1 FIS1 FKBP1A FKBP5 FLI1 FLII FLNB FMN1 FMN2 FMNL1 FMNL2 FMNL3 FMO1 FN1 FNBP1L FNDC11 FNDC3B FNIP2 FOXA2 FOXB1 FOXD3 FOXE1 FOXE3 FOXI2 FOXI3 FOXJ2 FOXK1 FOXL1 FOXN2 FOXN3 FOXO4 FOXP1 FPR1 FPR2 FRAS1 FRMD3 FRMD4A FRMD4B FRMD5 FRMD6 FRMPD4 FRS2 FSD1 FSTL4 FTO FURIN FUT9 FXYD5 FZD10 GAB1 GABRA1 GABRA3 GABRA4 GABRA5 GABRA6 GABRB2 GABRB3 GAD1 GAL3ST3 GALNT10 GALNT17 GALNT9 GALNTL6 GALR1 GALR2 GANC GAREM2 GARIN1B GARIN2 GAS7 GATA2 GATA6 GATAD2B GBE1 GBF1 GBP6 GBX2 GC GCM2 GCNT2 GDF6 GEM GET1 GFAP GFI1 GGA1 GGH GIGYF2 GIMAP1 GIMAP6 GJA3 GJA5 GJD2 GK2 GLB1L3 GLI3 GLIS3 GLP1R GLRX GLT1D1 GLT8D2 GMDS GNA13 GNAO1 GNB5 GNG4 GNG7 GNPNAT1 GNRH2 GOLGA4 GOLIM4 GPC6 GPD1 GPHA2 GPM6A GPR108 GPR153 GPR158 GPR183 GPR31 GPR4 GPR6 GPR78 GPR87 GPRC5A GPSM1 GPT GPX5 GRAMD2B GRAP2 GRB2 GRB7 GRHL2 GRIA1 GRIA4 GRID1 GRID2 GRIK2 GRIK3 GRIN1 GRIN2A GRIN2B GRIN3A GRK5 GRM3 GRM5 GRM6 GRM7 GSC GSC2 GSDMC GSG1 GSG1L GSTO2 GSX1 GTF3C1 GYG1 H6PD HAS1 HCK HCN1 HCN2 HDAC1 HDAC11 HDAC4 HDAC9 HEATR9 HECW1 HECW2 HEPH HEPHL1 HERC1 HES6 HEXD HHAT HHLA2 HIP1 HIP1R HIVEP2 HIVEP3 HJURP HJV HK1 HLA-DMB HLF HMGA2 HMGB1 HMGCS2 HMX3 HNF1B HOATZ HOXB7 HOXD1 HOXD10 HOXD11 HOXD9 HPCAL1 HPSE2 HRH1 HRH2 HRK HS3ST3A1 HS3ST3B1 HS6ST2 HS6ST3 HSF1 HSPA2 HSPB6 HSPB9 HTR1D HTR4 HTRA1 HTRA4 HTT ICAM5 IDH2 IDO1 IFFO2 IFT81 IGF1 IGF1R IGF2BP1 IGF2BP2 IGFBP1 IGFBP6 IGSF11 IGSF9 IKZF1 IL11 IL12RB1 IL12RB2 IL16 IL17D IL17RD IL1R2 IL1RAP IL22RA2 IL23A IL23R IL25 IL2RB IL2RG IL6 ILDR2 IMMP2L INA INHBA INO80 INPP5A INS-IGF2 INSC INSM1 IPO9 IQCF2 IQGAP2 IQSEC1 IQSEC3 IRAG1 IRF4 IRF6 IRF7 IRX4 ISLR2 ITGA1 ITGA11 ITGA2 ITGA4 ITGA8 ITGAE ITGB1 ITGB1BP1 ITGB2 ITGB5 ITGB6 ITGB7 ITIH5 ITPK1 ITPR2 ITPRID1 ITSN2 JARID2 JAZF1 JCAD JMJD1C JPH4 JSRP1 KANK2 KAT2A KAT6B KATNIP KAZALD1 KCMF1 KCNA10 KCNA5 KCNAB2 KCNC3 KCNC4 KCNH2 KCNH5 KCNH8 KCNJ1 KCNJ3 KCNJ9 KCNK10 KCNK12 KCNK17 KCNK9 KCNMA1 KCNMB2 KCNN4 KCNQ1 KCTD19 KDM2B KDM4B KDM7A KDR KHDRBS2 KIAA1217 KIAA1614 KIF25 KIF26A KIF3B KIF5A KIF5B KIF5C KIF6 KIFC1 KIRREL3 KLC3 KLC4 KLHL1 KLHL13 KLHL14 KLHL24 KLHL26 KLHL29 KLHL5 KLK10 KLK12 KLK5 KLK6 KLRD1 KPRP KRABD3 KRT19 KRT7 KRT78 KRT80 KRTAP11-1 KRTAP19-8 KRTAP2-1 KRTAP4-11 KRTCAP3 KSR1 KYNU LACRT LAMA3 LAMB1 LAMB3 LANCL2 LARGE2 LARP6 LBR LCE6A LCP2 LDB2 LDLRAD3 LELP1 LEMD2 LEPR LFNG LGALS9 LGR6 LHFPL2 LHFPL4 LHX1 LHX3 LHX4 LHX5 LIME1 LIMK1 LIN7A LITAF LMCD1 LMO2 LMO7 LMTK3 LMX1A LNX1 LOXHD1 LOXL2 LPCAT1 LPP LRAT LRCH3 LRIF1 LRIG1 LRIG3 LRMDA LRP2 LRP5 LRRC2 LRRC30 LRRC55 LRRC56 LRRC74A LRRC8D LRRFIP1 LRRFIP2 LRRN1 LRRN4 LRRTM4 LSAMP LTBP1 LTBP2 LTBP3 LUM LUZP2 LXN LY6K LYN LYPD5 LYPD6B MAB21L3 MACF1 MACROD2 MACROH2A1 MAD1L1 MAFK MAG MAGEA12 MAGI2 MAML2 MAML3 MAN2B1 MAP1LC3B2 MAP2K6 MAP3K20 MAP3K4 MAP3K5 MAP4 MAP4K4 MAP7 MAPK11 MAPK4 MAPK8 MAPK8IP3 MAPKAPK2 MAPKAPK3 MARCO MARK2 MARK3 MARK4 MATN2 MATN4 MBNL2 MCF2L MCF2L2 MDFI MECOM MED1 MED12L MEF2C MEFV MEIOB MEIS1 MEIS2 MEOX1 MEP1B MFAP2 MFHAS1 MGAT1 MGLL MIA MIA2 MICAL2 MIDEAS MINDY1 MIOX MITF MIXL1 MKX MLIP MMEL1 MMP12 MMP16 MMP2 MMP23B MMP26 MMP9 MNDA MNX1 MOB3B MOGAT1 MORC1 MOS MOV10L1 MPEG1 MPP4 MPPED2 MR1 MRE11 MREG MRGPRF MRPL14 MRTFA MRTFB MSI2 MSLN MSRA MSRB1 MT1A MT1M MTCL2 MTCL3 MTERF3 MTHFD1 MTMR12 MTUS2 MUC15 MUCL3 MVB12B MVD MX2 MXRA7 MYADM MYCBPAP MYEF2 MYH13 MYH14 MYH7B MYH9 MYL10 MYL6B MYLK MYLK4 MYO10 MYO1B MYO1D MYO1E MYO3B MYO5C MYO9B MYOF MYOM3 MYRIP MYT1L NAGS NALCN NALF1 NALF2 NAP1L4 NAPSA NARF NAV2 NBN NCALD NCAM1 NCAPG NCEH1 NCK2 NCKAP5 NCOA1 NCOR2 NCR1 NDC80 NDE1 NDN NDRG1 NDRG4 NDST3 NDUFC2 NECAB2 NECTIN4 NEDD4 NEDD4L NEFH NEGR1 NEK10 NEK11 NEK6 NELL1 NF1 NFAT5 NFATC2 NFE2L3 NFIA NFIX NFKBIE NGB NGDN NGEF NHEJ1 NHERF1 NHSL3 NIBAN1 NINJ2 NKAIN3 NKX1-2 NKX2-1 NKX2-2 NKX2-4 NKX6-2 NLGN3 NLGN4X NLK NLRP3 NMBR NMNAT2 NNT NOD2 NOL10 NOP58 NOS1 NPAS3 NPAS4 NPFFR1 NPHP1 NPHP4 NPR3 NPS NPTN NR2E1 NR4A3 NR5A2 NRCAM NREP NRG1 NRG2 NRG3 NRIP1 NRP2 NRXN1 NRXN2 NSMAF NSMF NT5E NTM NTMT2 NTRK1 NTSR1 NUAK2 NUDCD3 NUDT5 NUMA1 NUP210 NWD1 NWD2 NXN NXPH1 NYX OBSCN OCA2 OCLN OGDH OGDHL OLFM4 OLIG2 ONECUT1 ONECUT2 ONECUT3 OPCML OPRK1 OR10J1 OR10V1 OR10Z1 OR4D5 OR4D6 OR51S1 OR52B2 OR5A2 OR6M1 OR6N1 OR6Q1 OR7G3 ORAI2 ORMDL3 OSBP2 OSBPL5 OTOL1 OTP OTX2 OXR1 OXSR1 P2RY6 P4HA1 PABPC5 PACRG PACS1 PAH PAIP2 PALM2AKAP2 PAPPA PAPPA2 PARD3 PARD3B PARVG PAX2 PAX6 PAX7 PAX9 PBRM1 PBX1 PBX4 PCBP3 PCDH9 PCDHA1 PCDHA2 PCDHA6 PCDHA7 PCDHGA4 PCED1B PCID2 PCOLCE PCSK5 PCYT1A PDE11A PDE1A PDE2A PDE4B PDE4D PDE4DIP PDE6B PDE9A PDGFA PDGFC PDLIM4 PDX1 PDYN PDZRN4 PELI2 PELP1 PEX14 PEX5L PFDN2 PFKFB3 PGAP4 PGLYRP2 PGM1 PGM5 PGR PHACTR3 PHC3 PHF11 PHF12 PHF3 PHKG1 PHLDB1 PHOX2A PHOX2B PHPT1 PHRF1 PHYHIPL PI15 PICALM PIGT PIK3CD PIK3CG PIK3R1 PIK3R5 PIP5K1B PIP5KL1 PIRT PITPNC1 PITX2 PITX3 PKHD1 PKN1 PKN2 PKN3 PKNOX2 PKP3 PLAAT5 PLAC8 PLAUR PLB1 PLBD1 PLCB3 PLCXD3 PLD1 PLEC PLEKHA5 PLEKHA6 PLEKHA7 PLEKHG4 PLEKHG5 PLEKHG6 PLEKHH3 PLEKHS1 PLET1 PLIN1 PLIN2 PLIN4 PLK5 PLLP PLP2 PLPPR1 PLPPR5 PLS3 PLXDC1 PLXNA4 PLXNC1 PLXND1 PMAIP1 PMEPA1 PML PMM2 PMP2 PNPLA1 PNPLA4 PNPLA5 POF1B POLR2B POP5 POU2F3 PPARG PPFIBP2 PPHLN1 PPIL1 PPL PPM1E PPM1L PPP1CA PPP1CC PPP1R10 PPP1R12C PPP1R13L PPP1R14A PPP1R16A PPP1R18 PPP2CA PPP2R2B PPP2R2D PPTC7 PRDM10 PRDM11 PRDM12 PRDM13 PRDM16 PRDM8 PREPL PREX1 PRG2 PRG4 PRICKLE2 PRIMA1 PRIMPOL PRKAG2 PRKAR1B PRKCA PRKCE PRKCH PRKCZ PRKD1 PRKG1 PROP1 PROX1 PRR12 PRR5L PRRG3 PSCA PSD PSD2 PSTPIP1 PTBP1 PTBP3 PTEN PTF1A PTGER2 PTGIS PTK7 PTPN14 PTPN22 PTPN6 PTPRF PTPRG PTPRH PTPRJ PTPRN PTPRN2 PTPRT PUM3 PWWP3B PXDN PXN PXT1 PYY QTGAL RAB11FIP1 RAB11FIP4 RAB24 RAB35 RAD51B RAI14 RALYL RAMP1 RAPGEF1 RAPGEF2 RAPGEF4 RARA RASA3 RASAL1 RASAL2 RASAL3 RASGRF1 RASGRF2 RASSF2 RASSF3 RASSF5 RAX RBFOX1 RBM19 RBM20 RBMS1 RBP2 RBP7 RCAN2 RCL1 RDH10 RELL1 RENBP RER1 RERE RETNLB RFC1 RFFL RFTN1 RFTN2 RFX4 RFX8 RGMA RGMB RGS10 RGS12 RGS14 RGS3 RGS5 RGS6 RGS8 RGS9 RGSL1 RHOBTB3 RHOF RHOT1 RIMBP2 RIMS1 RIMS4 RIOX2 RIPK2 RIPPLY3 RNASE13 RNASEH2B RND2 RNF145 RNF170 RNF183 RNF208 RNF216 RNF220 RNF39 RNLS ROBO1 ROBO2 ROPN1L ROR1 RORA RPH3A RPH3AL RPL23 RPL27A RPL3 RPS18 RPS6KA2 RPSA2 RPTOR RREB1 RTEL1 RTN3 RUFY1 RUNDC3A RUNX1 RUNX2 RUNX3 RUVBL1 RXFP3 RXRA RYK RYR1 RYR2 S100A11 S100A14 S100A7A SACK1A SACK1B SACS SALL3 SAMD10 SAMD12 SAMD14 SAMD4A SAMD9 SAPCD2 SARM1 SATB2 SBF2 SCARA5 SCD SCD5 SCFD2 SCGB3A1 SCN2A SCN3A SCN8A SCNN1A SCNN1G SCOC SCT SDC4 SDCCAG8 SDE2 SDK1 SEC14L1 SEC16B SEC61A1 SECISBP2L SEL1L3 SELENBP1 SEMA4B SEMA5A SERGEF SERPINA7 SERPINI2 SESTD1 SETD1B SETD3 SETMAR SFRP5 SGCD SGCZ SGIP1 SGK2 SGPP2 SH2B3 SH2D1B SH3BP2 SH3BP4 SH3PXD2B SH3RF1 SH3RF2 SH3RF3 SH3TC2 SHANK1 SHANK2 SHC1 SHISA6 SHISAL1 SHMT2 SHROOM2 SHROOM3 SIGIRR SIGLEC15 SIK3 SIM1 SIPA1L3 SIRPA SIX6 SKAP2 SKI SKOR1 SLAMF7 SLAMF8 SLAMF9 SLC12A5 SLC13A5 SLC16A12 SLC16A3 SLC16A8 SLC17A6 SLC17A9 SLC18A3 SLC1A2 SLC1A3 SLC22A16 SLC22A5 SLC22A6 SLC22A9 SLC24A3 SLC24A4 SLC25A28 SLC26A1 SLC2A1 SLC2A13 SLC2A14 SLC2A3 SLC2A9 SLC30A10 SLC35D3 SLC35D4 SLC35E2B SLC35F1 SLC35F4 SLC35G2 SLC38A10 SLC38A4 SLC38A5 SLC39A1 SLC39A11 SLC39A14 SLC43A3 SLC44A3 SLC45A4 SLC4A10 SLC4A4 SLC5A5 SLC5A7 SLC5A9 SLC67A1 SLC6A11 SLC6A15 SLC6A2 SLC6A6 SLC7A14 SLC8A1 SLC8A2 SLC9A1 SLC9A3 SLC9A4 SLCO1B1 SLCO1B3 SLCO1C1 SLCO3A1 SLFN12L SLIT1 SLIT2 SLIT3 SLITRK1 SLITRK2 SLX9 SMAD3 SMAD7 SMAGP SMARCAL1 SMARCD2 SMARCD3 SMIM3 SMOC1 SMOC2 SMOX SMPD3 SMR3A SMTN SMURF1 SMYD3 SNAI1 SNAP25 SNCAIP SNRPF SNTG2 SNX25 SOBP SORBS1 SORBS2 SORCS1 SORCS2 SORL1 SOX1 SOX17 SOX3 SOX7 SPACA3 SPAG17 SPANXN4 SPATA17 SPATA19 SPATA32 SPATS1 SPATS2L SPEN SPIB SPIDR SPIN1 SPINK5 SPINT3 SPMIP5 SPNS2 SPNS3 SPOCK2 SPON1 SPRED2 SPRED3 SPRR2F SPRR2G SPRR4 SPTBN1 SQLE SRC SRCIN1 SRD5A2 SRGAP1 SRGAP3 SRGN SRPK2 SRRM4 SRSF10 SSH1 SSH2 SSTR4 ST14 ST3GAL2 ST3GAL3 ST8SIA1 ST8SIA5 STAB2 STAMBPL1 STAT3 STAU2 STEAP3 STIM1 STK10 STK17B STK24 STK38L STK39 STOML1 STOX2 STPG2 STRADB STX16 STX1A STX2 STX8 STXBP1 STYXL1 SUB1 SUFU SUGCT SULT1A1 SULT4A1 SVIL SYBU SYCN SYK SYNJ2 SYNPO SYNPR SYT8 SYT9 SYTL2 SYTL3 SZT2 TADA2B TAF1B TAF1D TANGO6 TANK TAOK3 TAP2 TARS1 TBC1D1 TBC1D14 TBC1D16 TBC1D21 TBC1D22B TBC1D23 TBCD TBL1XR1 TBL1Y TBX1 TBX15 TBX21 TBXT TC2N TCEA3 TCEAL2 TCERG1L TCF12 TCF23 TCF4 TCF7L1 TDRD10 TEAD1 TECTA TECTB TEDC1 TEKT5 TEKTL1 TENM2 TENM4 TES TESC TESK2 TESPA1 TG TGFBR2 TGFBR3 TGM1 THADA THBS2 THSD4 THSD7A THSD7B TIAM1 TIAM2 TIGIT TIMP2 TINAGL1 TINCR TIPE3 TLL2 TLN2 TLR1 TLR7 TM4SF1 TM4SF19 TMCC1 TMCO4 TMED7-TICAM2 TMEM131L TMEM132C TMEM132D TMEM132E TMEM176B TMEM190 TMEM217 TMEM225 TMEM244 TMEM40 TMEM41A TMEM44 TMEM45B TMEM50A TMEM51 TMEM63B TMEM80 TMIGD1 TMTC1 TMTC2 TNFRSF11A TNFRSF11B TNFRSF8 TNFSF10 TNFSF4 TNIP2 TNR TNRC18 TNS3 TNXB TOB1 TOLLIP TOM1L2 TOMM20L TOMM70 TOPAZ1 TOX3 TP53INP1 TPST1 TRAF1 TRAF2 TRAF3 TRAF6 TRAM2 TREM1 TRERF1 TRHDE TRIL TRIM14 TRIM26 TRIM35 TRIM40 TRIM59 TRIM6-TRIM34 TRIM71 TRIM8 TRIO TRIP13 TRMU TRPM4 TRPM8 TRPS1 TRPV2 TRPV3 TRPV6 TSBP1 TSHZ3 TSNARE1 TSPAN10 TSPAN15 TSPAN18 TSPAN4 TSPAN5 TSPAN9 TSPYL2 TSPYL4 TTBK1 TTC19 TTC39A TTC7B TTC9B TTLL2 TTLL5 TTLL8 TTPAL TTYH1 TUBA3C TUBGCP2 TUBGCP3 TULP1 TULP4 TXN2 TXNRD2 UACA UAP1L1 UBAC2 UBASH3B UBQLNL UBR4 UBR5 UBXN11 UGCG UGP2 UGT3A1 UHRF1 ULK4 UNC13C UNC5D UNC79 UNC80 UNCX UPP1 UQCRC1 URGCP UROC1 USH2A USP2 USP42 USP54 UST UTF1 VAC14 VANGL1 VAPB VCL VEZT VGLL4 VIPR2 VMP1 VOPP1 VPS13B VPS25 VSTM2B VSTM4 VTI1A VWA1 VWA3B VWC2 VWCE WASHC5 WDR20 WDR35 WDR37 WDR72 WDR81 WDR91 WDSUB1 WFDC10B WFDC11 WFDC2 WFDC3 WFDC6 WFDC9 WIF1 WIPF1 WNT10A WNT3A WSCD1 WT1 WWC1 WWTR1 XIRP1 XPO4 XRCC4 XRRA1 XXYLT1 XYLT1 YAP1 YBX2 YOD1 YWHAG ZBTB18 ZBTB20 ZBTB38 ZBTB7B ZC3H12A ZC3H12B ZC3H12D ZC3H3 ZCCHC24 ZCCHC4 ZDHHC14 ZDHHC23 ZEB2 ZFAT ZFHX3 ZFPM2 ZFR2 ZFYVE21 ZHX2 ZIC1 ZIC4 ZKSCAN2 ZMAT1 ZMAT3 ZMAT4 ZMIZ1 ZMYND8 ZNF133 ZNF154 ZNF217 ZNF423 ZNF438 ZNF454 ZNF467 ZNF513 ZNF570 ZNF598 ZNF652 ZNF662 ZNF704 ZNF710 ZNF787 ZNF805 ZNF831 ZNF835 ZNF844 ZNRF2 ZP1 ZP2 ZYG11A

Column: 41467_2019_9307_MOESM11_ESM.xlsx-Data_8_A-Supplementary_Data_8_A_Correlation_between_immune_population_scores_and_ICK_gene_expressions_with_E-scores_and_S-scores; 41467_2019_9307_MOESM11_ESM.xlsx-Data_8_B-Supplementary_Data_8_B_Correlation_between_ICK_gene_expression_and_T-cell_MCPcounter_score
Caption: Conversely, E-comp was preferentially associated with natural killer (NK) cells (Fig. 5a, Supplementary Data **8A**)  Supplementary Data 8
Genes (40): ADORA2A BTLA CD160 CD226 CD27 CD274 CD276 CD28 CD40 CD40LG CD70 CD80 CD86 CD96 CEACAM1 CTLA4 HAVCR2 HHLA2 ICOS IDO1 IL2RB KIR3DL1 LAG3 LGALS3 LGALS9 PDCD1 PDCD1LG2 PVR TIGIT TMIGD2 TNFRSF14 TNFRSF18 TNFRSF4 TNFRSF9 TNFSF14 TNFSF18 TNFSF4 TNFSF9 VSIR VTCN1

Column: 41467_2019_9307_MOESM13_ESM.xlsx-Data_10_A-Supplementary_Data_10_A_Deconvolution_signature_for_tissue_samples
Caption: of 50 genes per class. The resulting deconvolution signature is reported in Supplementary Data **10**  Supplementary Data 10
Genes (136): ADAM12 ADAMTS12 ADAMTS5 ADAMTS6 ADH1C AGR3 ALPK2 ANKRD1 ANKRD30B ANLN ANXA9 AQP4 ARHGAP44 ATP13A4 AXL BCO2 BICDL1 BMAL2 BMP5 BNC1 C1orf116 C4B CACNA2D2 CALB2 CCBE1 CD274 CD70 CDH13 CDH2 CDON CEACAM6 CES1 CLDN18 COL4A1 COL5A2 CPA3 CTSE CXCL17 CXCL9 DCDC2 DKK1 DMBT1 EDIL3 EFNA5 ENTPD4 EPCAM FAM153A FBN2 FGF9 FLRT3 GAL3ST2 GKN2 GREM1 HHIP HS3ST3A1 HTR1D IBSP IGF2BP2 IL33 INHBA ITGA11 ITGA8 ITGB6 ITLN1 KCNJ15 KIT KLHL31 KRT5 LAMP3 LIPH LOXL2 LRP2 LRRK2 LRRN4 MEIS2 MFAP5 MME MMP9 MMRN1 MS4A2 MSLN MUC16 MYH11 NAPSA NAV1 NDNF NMU NPR1 NRG4 PBX1 PDCD1LG2 PEX5L PIGR PKHD1L1 PLA2G2A PLAAT5 PLLP PON3 PRG4 PROCR PRR15 RAB3B RAET1E RERG ROS1 RTKN2 SCGB3A2 SCN7A SERPINE1 SFTPA1 SFTPA2 SFTPB SFTPC SFTPD SGPP2 SKA1 SLC22A3 SLC28A3 SLC34A2 SLC6A14 SOX6 TENM2 TGM1 TMC5 TMPRSS2 TNC TNFSF4 TPX2 TSPAN2 UBD UPK1B UPK3B VEPH1 VTN WIF1 ZNF385B

Column: 41467_2019_9307_MOESM13_ESM.xlsx-Data_10_B-Supplementary_Data_10_B_Deconvolution_signature_for_cell_lines
Caption: of 50 genes per class. The resulting deconvolution signature is reported in Supplementary Data **10**  Supplementary Data 10
Genes (144): ABCA8 ABCB6 ACTG2 ADAM19 ADAMTS9 ADGRE1 AK5 ANPEP AOX1 APOE AREG ARHGEF3 ASS1 BCHE C5orf46 CA12 CAV1 CCNYL1 CD274 CDH3 CDKN2B CHRDL1 CHST2 CKB CNN1 CNRIP1 COL1A2 COL4A6 COL6A3 COL8A1 CRIP2 CRISPLD2 CTHRC1 CXCL14 CYP17A1 DAB1 DAB2 DACT1 DHFR DIRAS3 DLX2 DOCK11 DTX4 E2F7 ELMO3 EMILIN3 EYA4 FAP FBLN2 FGD6 FGF18 FN1 FOXC2 FOXO6 FPR1 GDNF GDPD5 GEM GFOD1 GKN1 GLIPR1 GOLT1A GRAMD2A GREM1 HACD4 HES1 HMGA2 HOXA5 HS6ST3 HSD17B14 ISG20 ISYNA1 JCHAIN KLK10 LMCD1 LRRC1 LTBP1 LY6K MAMDC2 MAOA MAOB MECOM MEDAG MEIS1 MIF4GD MISP MLPH MMD MME MMP2 MSI2 MUC16 MYBL1 NAV1 NCOA7 NID2 NME3 NME7 NRK OSR1 PAX6 PDE9A PDGFRA PDZD2 PLAC8 PLAU PLIN2 PLPP2 POLR3G PPL PTP4A3 QPCT RARRES1 RBP4 RCN3 RGS4 RHOF RNF182 SELENOP SERPINB1 SERPINB2 SFRP1 SLC27A3 SMAGP SOX11 SOX9 SPOCK2 SRPX SVEP1 SYTL2 TCEAL7 TCF4 THBS1 TMC6 TMEM116 TMEM47 TMPRSS3 TMT1A UCP2 USP53 VCAM1 VCAN WNT5B ZNF641
